Paper: PMC9263722
Source: Rummagene, which extracts columns of genes from supplementary tables. Genes are given as human symbols even where the study used another organism, and not in the table's order.

Column: Table_4.xlsx-Table_S4A-Table_S4A_Genes_in_each_module
Caption: Click here for additional data file
Genes (1190): A2M ABCC4 ACO1 ACTA1 ACVR1B ACVR1C ACVR2A ACVR2B ACVRL1 ADAR ADCYAP1R1 ADIPOQ ADIPOR1 ADIPOR2 ADM ADM2 ADRB1 ADRB2 ADRM1 AEN AGER AGRP AGT AGTR1 AGTR2 AHNAK AIMP1 AKT1 AKT2 AKT3 ALB AMBN AMELX AMHR2 ANGPT1 ANGPT4 ANGPTL1 ANGPTL2 ANGPTL3 ANGPTL4 ANGPTL6 ANGPTL7 ANXA6 AP3B1 APLN APLNR APOBEC3C APOBEC3F APOBEC3G APOD APOH APOM AQP9 AR ARAF AREG ARG2 ARRB1 ARTN AVP AVPR1A AVPR1B AVPR2 AZGP1 AZU1 B2M BACH2 BCL10 BDNF BECN1 BID BIRC5 BLNK BMP1 BMP10 BMP15 BMP2 BMP3 BMP4 BMP5 BMP6 BMP7 BMP8A BMP8B BMPR1A BMPR1B BMPR2 BPHL BRAF BRD8 BST2 BTC BTK C3 C3AR1 C5 C5AR1 C8G CACYBP CALCA CALCR CALCRL CALR CAMP CANX CARD11 CASP3 CAT CBL CBLB CBLC CCK CCL1 CCL11 CCL13 CCL16 CCL17 CCL18 CCL19 CCL2 CCL20 CCL21 CCL22 CCL23 CCL24 CCL25 CCL26 CCL27 CCL28 CCL4 CCL5 CCL7 CCL8 CCR1 CCR10 CCR3 CCR4 CCR5 CCR6 CCR7 CCR8 CCR9 CCRL2 CD14 CD19 CD1A CD1B CD1C CD1D CD1E CD209 CD22 CD244 CD247 CD28 CD320 CD3D CD3E CD3G CD4 CD40 CD40LG CD48 CD70 CD72 CD74 CD79A CD79B CD81 CD86 CD8A CD8B CDC42 CDH1 CDK4 CDNF CELA1 CER1 CETP CGA CHGA CHGB CHIT1 CHP2 CHUK CIITA CKLF CLCF1 CLDN4 CLEC11A CLEC4M CMA1 CMKLR1 CMTM1 CMTM2 CMTM3 CMTM4 CMTM5 CMTM6 CMTM7 CMTM8 CNTF CNTFR COLEC10 COLEC12 CORT CR2 CRABP1 CRABP2 CREB1 CRH CRHR1 CRHR2 CRIM1 CRLF1 CRLF2 CRLF3 CRP CSF1 CSF1R CSF2 CSF2RA CSF2RB CSF3 CSF3R CSH1 CSHL1 CSK CSPG5 CSRP1 CTF1 CTLA4 CTSB CTSE CTSG CTSS CX3CL1 CX3CR1 CXCL1 CXCL10 CXCL11 CXCL12 CXCL13 CXCL14 CXCL16 CXCL17 CXCL2 CXCL3 CXCL5 CXCL6 CXCL9 CXCR1 CXCR2 CXCR3 CXCR4 CXCR5 CXCR6 CYBB CYLD CYSLTR1 CYSLTR2 DAXX DCD DCK DDX17 DEFA4 DEFA5 DEFA6 DEFB1 DEFB114 DEFB118 DEFB119 DEFB123 DEFB125 DEFB126 DEFB127 DEFB129 DES DHX58 DKK1 DLL4 DMBT1 DUOX1 DUOX2 EBI3 ECD EDN1 EDN2 EDN3 EDNRA EDNRB EED EGF EGFR EIF2AK2 ELANE ELAVL1 ELN ENDOU ENG EPO EPOR ERAP1 ERAP2 EREG ESM1 ESR1 ESR2 ESRRA ESRRB ESRRG F2R F2RL1 FABP2 FABP3 FABP4 FABP5 FABP6 FABP7 FAM3B FAM3C FAM3D FAS FASLG FCER1G FCGR2B FCGR3B FCGRT FCN2 FGA FGF1 FGF10 FGF11 FGF12 FGF13 FGF14 FGF16 FGF17 FGF18 FGF19 FGF2 FGF20 FGF21 FGF22 FGF23 FGF3 FGF4 FGF5 FGF6 FGF7 FGF8 FGF9 FGFR1 FGFR2 FGFR3 FGFR4 FGFRL1 FGR FLT1 FLT3 FLT3LG FLT4 FOS FPR1 FPR2 FSHB FSHR FURIN FYN GAL GALP GALR2 GALR3 GAST GBP2 GCG GCGR GDF10 GDF11 GDF15 GDF2 GDF3 GDF5 GDF9 GDNF GFAP GH1 GH2 GHR GHRH GHRHR GHRL GHSR GIP GIPR GKN1 GLP1R GLP2R GMFB GMFG GNAI1 GNLY GNRH1 GNRH2 GNRHR GPHA2 GPHB5 GPI GPR17 GPR32 GRAP2 GRB2 GREM1 GREM2 GRN GRP GSK3B GUCA2A GZMB HAMP HBEGF HCK HCST HDAC1 HDGF HFE HGF HLA-A HLA-B HLA-C HLA-DMA HLA-DMB HLA-DOA HLA-DOB HLA-DPA1 HLA-DPB1 HLA-DQA1 HLA-DQB1 HLA-DRA HLA-E HLA-F HLA-G HMGB1 HMOX1 HNF4A HNF4G HRAS HRG HSP90AA1 HSP90AB1 HSPA1L HSPA2 HSPA4 HSPA5 HSPA6 HTN1 HTN3 HTR1A HTR3A HTR3B HTR3C IAPP ICAM1 ICAM2 ICOS IDO1 IFIH1 IFITM1 IFNA10 IFNA16 IFNA2 IFNA21 IFNA4 IFNA5 IFNA8 IFNAR1 IFNAR2 IFNB1 IFNE IFNG IFNGR1 IFNGR2 IFNK IFNW1 IGF1 IGF1R IGF2R IKBKB IKBKE IKBKG IL10 IL10RA IL10RB IL11 IL11RA IL12A IL12B IL12RB1 IL12RB2 IL13 IL13RA1 IL13RA2 IL15 IL15RA IL16 IL17A IL17B IL17C IL17D IL17F IL17RA IL17RB IL17RC IL17RD IL17RE IL18 IL18R1 IL18RAP IL19 IL1A IL1B IL1R1 IL1R2 IL1RAP IL1RN IL2 IL20 IL20RA IL20RB IL21 IL21R IL22 IL22RA1 IL22RA2 IL23A IL23R IL24 IL25 IL26 IL27 IL27RA IL2RA IL2RB IL2RG IL3 IL31RA IL32 IL33 IL33R IL34 IL36R IL38 IL3RA IL4 IL4R IL5 IL5RA IL6 IL6R IL6ST IL7 IL7R IL9 IL9R ILK INHA INHBA INHBB INHBC INHBE INPP5D INS INSL3 INSL4 INSL5 INSL6 INSR IREB2 IRF1 IRF3 IRF5 IRF7 IRF9 ISG15 ISG20 ISG20L2 ITGAL ITGAV ITGB2 ITK JAG1 JAG2 JAK1 JAK2 JUN JUND KCNH2 KDR KIR2DL4 KIR2DS4 KIR3DL1 KIR3DL3 KITLG KL KLKB1 KLRC3 KLRC4 KLRD1 KNG1 KRAS LACRT LALBA LANCL1 LAT LBP LCK LCN1 LCN12 LCN15 LCN2 LCN6 LCN8 LCP2 LEAP2 LECT2 LEFTY1 LEP LEPR LGMN LGR4 LGR5 LGR6 LHCGR LIF LIFR LILRB3 LIMS1 LMBR1 LMBR1L LPA LRP1 LRSAM1 LTA LTB LTB4R LTB4R2 LTBP1 LTBP2 LTBP3 LTBP4 LTBR LTF LYN LYZ MALT1 MANF MAP2K1 MAP2K2 MAP3K14 MAP3K8 MAPK1 MAPK14 MAPK3 MAPK8 MAPT MARCO MASP1 MASP2 MAVS MBL2 MC1R MC2R MC3R MC4R MCHR1 MCHR2 MDK MET MIA MICA MICB MIF MLN MLNR MMP12 MMP9 MPL MPO MR1 MSR1 MSTN MTNR1A MTNR1B MUC4 MX1 MX2 NAMPT NCK1 NCK2 NCR1 NCR2 NCR3 NDP NDRG1 NEDD4 NENF NEO1 NFAT5 NFATC1 NFATC2 NFATC3 NFATC4 NFKB1 NFKBIA NFKBIB NFKBIE NFKBIZ NFYA NFYB NFYC NGF NGFR NLRX1 NMB NMBR NOD1 NOD2 NODAL NOS1 NOS2 NOX1 NOX3 NOX4 NOX5 NPFF NPPA NPPB NPPC NPR1 NPR3 NPY NR0B1 NR0B2 NR1D2 NR1H2 NR1H3 NR1H4 NR1I2 NR1I3 NR2C1 NR2C2 NR2E1 NR2E3 NR2F1 NR2F2 NR2F6 NR3C1 NR3C2 NR4A1 NR4A2 NR4A3 NR5A1 NR5A2 NR6A1 NRAS NRG1 NRG2 NRG3 NRG4 NRP1 NRP2 NRTN NTF3 NTS NUDT6 OAS1 OASL OBP2A OBP2B OGFR OGN OLR1 OPRD1 OPRK1 OPRL1 OPRM1 ORM1 OSGIN1 OSM OSMR OXT OXTR PAEP PAK1 PAK2 PAK3 PAK4 PAK6 PCSK1 PCSK2 PDCD1 PDGFA PDGFB PDGFC PDGFD PDGFRA PDGFRB PDGFRL PDIA2 PDIA3 PDK1 PDYN PENK PF4 PF4V1 PGC PGF PGLYRP1 PGLYRP2 PGLYRP3 PGLYRP4 PGR PGRMC2 PI15 PI3 PIK3CA PIK3CB PIK3CD PIK3CG PIK3R1 PIK3R2 PIK3R3 PIK3R5 PLA2G2A PLAU PLAUR PLCG1 PLCG2 PLSCR1 PLTP PLXNA1 PLXNA2 PLXNA3 PLXNA4 PLXNB1 PLXNB2 PLXNB3 PLXNC1 PLXND1 PMCH PML PMP2 PNOC POMC PPARA PPARD PPARG PPBP PPIA PPP3CA PPP3CB PPP3CC PPP3R1 PPP3R2 PPP4C PPY PRDX1 PRDX2 PRF1 PRKCA PRKCB PRKCG PRKCQ PRL PRLH PRLHR PRLR PROC PROCR PROK1 PROK2 PRTN3 PSMB8 PSMC1 PSMC2 PSMC3 PSMC4 PSMC5 PSMC6 PSMD1 PSMD10 PSMD11 PSMD13 PSMD14 PSMD2 PSMD3 PSMD4 PSMD5 PSMD6 PSMD7 PSMD8 PSME1 PSME3 PSPN PTAFR PTGDR PTGDS PTGER1 PTGER2 PTGER3 PTGER4 PTGFR PTGS2 PTH PTH1R PTH2 PTH2R PTHLH PTK2 PTK2B PTN PTPN11 PTPN6 PTPRC PTX3 PYY R3HDML RABEP1 RABEP2 RAC1 RAC2 RAC3 RAET1E RAF1 RARA RARB RARG RASGRP1 RASGRP3 RBP1 RBP2 RBP4 RBP5 RBP7 REG1A REG3G RELA RELB RETN RETNLB RFX5 RFXANK RFXAP RHOA RIGI RLN1 RLN2 RLN3 RNASE2 RNASE3 RNASE7 RNASEL ROBO1 ROBO2 ROBO3 RORA RORB RORC RSAD2 RXFP1 RXFP2 RXFP3 RXRA RXRB RXRG S100A1 S100A10 S100A11 S100A12 S100A13 S100A14 S100A16 S100A2 S100A3 S100A5 S100A6 S100A7 S100A7A S100A8 S100A9 S100B S100G S100P S100Z S1PR1 S1PR2 SCG2 SCGB3A1 SCT SCTR SDC1 SDC2 SDC3 SDC4 SECTM1 SEMA3A SEMA3B SEMA3C SEMA3D SEMA3E SEMA3F SEMA3G SEMA4A SEMA4B SEMA4C SEMA4D SEMA4F SEMA4G SEMA5A SEMA5B SEMA6A SEMA6B SEMA6C SEMA6D SEMA7A SEMG1 SEMG2 SERPINA3 SERPIND1 SFTPD SH2D1A SH2D1B SH3BP2 SHC1 SHC2 SHC3 SHC4 SKIC2 SLC10A2 SLC11A1 SLC22A17 SLC29A3 SLC40A1 SLIT1 SLIT2 SLPI SLURP1 SOCS1 SOCS3 SOD1 SORT1 SOS1 SOS2 SP1 SPINK5 SPP1 SRC SST SSTR1 SSTR2 SSTR5 STAB2 STAT1 STAT3 STC1 STC2 SYK SYTL1 TAC1 TACR1 TANK TAP1 TAP2 TAPBP TAPBPL TBK1 TCF7L2 TEC TEK TFR2 TFRC TG TGFA TGFB1 TGFB2 TGFB3 TGFBR1 TGFBR2 TGFBR3 THBS1 THPO THRA THRB TIE1 TINAGL1 TK2 TLR1 TLR2 TLR3 TLR4 TLR7 TLR8 TMPRSS6 TMSB10 TMSB15B TMSB4Y TNC TNF TNFAIP3 TNFRSF10A TNFRSF10B TNFRSF10C TNFRSF10D TNFRSF11A TNFRSF11B TNFRSF12A TNFRSF13B TNFRSF13C TNFRSF14 TNFRSF17 TNFRSF18 TNFRSF19 TNFRSF1A TNFRSF1B TNFRSF21 TNFRSF25 TNFRSF4 TNFRSF8 TNFRSF9 TNFSF10 TNFSF11 TNFSF13 TNFSF13B TNFSF14 TNFSF15 TNFSF18 TNFSF4 TNFSF8 TNFSF9 TOR2A TPM2 TRAF3 TRH TRHR TRIM22 TRIM27 TRIM5 TRPC4AP TSHB TSHR TSLP TUBB3 TXK TXLNA TYK2 TYMP TYROBP UBR1 UBXN1 UCN UCN2 UCN3 ULBP1 ULBP2 ULBP3 UMODL1 UNC93B1 UTS2 VAV1 VAV2 VAV3 VCAM1 VDR VEGFA VEGFB VEGFC VGF VIM VIP VIPR1 VIPR2 WFDC2 WFIKKN1 WNT5A XCL1 XCR1 ZAP70 ZC3HAV1 ZC3HAV1L ZYX
